Source: Rummagene, which extracts columns of genes from supplementary tables. Genes are given as human symbols even where the study used another organism, and not in the table's order.

Genes (7): S100A6, C4B, GNL3, PFKP, GADD45B, SELENOP, WDR53
Column: 41536_2023_311_MOESM14_ESM.xlsx-bulk_DE-GeneName; 41536_2023_311_MOESM14_ESM.xlsx-bulk_DE-GeneID; 41536_2023_311_MOESM14_ESM.xlsx-s4_CI-DEG_CellCODE-GeneName; 41536_2023_311_MOESM14_ESM.xlsx-s5_CI-DEG_PSEA-GeneName; 41536_2023_311_MOESM14_ESM.xlsx-s6_CI-DEG_WLC-GeneName; and 2 more
Caption: as well as enriched GO terms in the modules (Fig. 7d–f and Supplementary Data **10**)  Supplementary Data 10

Genes (6): GADD45B, PFKP, C4B, WDR53, S100A6, GNL3
Column: 41536_2023_311_MOESM14_ESM.xlsx-module_AD_assoc-GeneID; 41536_2023_311_MOESM14_ESM.xlsx-module_GO-GeneID
Caption: as well as enriched GO terms in the modules (Fig. 7d–f and Supplementary Data **10**)  Supplementary Data 10

Genes (131): C1QB, C1QC, SLC1A3, ALDOC, RGS2, GPAM, TMTC3, WDR53, PCF11, PRPF39, GFAP, SLF2, FABP7, HSPA5, IER5, RAP2B, S100A6, BRD1, SLC4A4, ATP1B2, HNRNPM, DBI, ALDOA, ZMAT3, TAF6, VCAN, ATF4, NGFR, CHCHD10, RNF4, IER5L, ANKRD11, PHF3, IL1B, GNL3, FXYD1, CKB, SLC38A3, TUBB2B, CKAP2, PTN, CD74, CDK13, HNRNPU, NDRG2, MT3, ADD3, BST2, LUC7L, TYROBP, DDIT4, PLK2, ELF1, MAP4K4, SLC22A17, HOPX, PRDM2, FUBP1, SPARCL1, CSF1R, APOC2, RLF, TSPO, RSRP1, PNN, MDM2, TAF1D, ASRGL1, CIRSR, TAF15, HEXB, LUZP1, EGFR, TCF4, MT-ND1, HBP1, PPP1R15A, THBS1, STRN4, PPIG, MCM7, GADD45B, ORMDL3, INSYN2A, CSPG5, GPR37L1, MICOS13, ACTB, APOE, TMEM176B, RC3H1, TAGLN, ATP1A2, ARL4A, PRDX6, AIF1, NECTIN1, CXCL1, LRRC75B, TMSB4X, IGFBP2, NKTR, BLCAP, SLC39A10, APOD, FCER1G, DCAF17, SELENOP, GOLGA4, ID3, CELF5, LRTM3, S100A13, PFKP, ACTG1, TRAF3, ENC1, SPEN, SRGN, HNRNPA3, C4B, MAFG, CCNT1, TMEM176A, MAFK, CTSS, S100A16, PRNP, EWSR1, ARHGAP35, C1QA
Column: 41536_2023_311_MOESM13_ESM.xlsx-human_ROSMAP_data_comparison-Unnamed_0
Caption: might be regulated by NGFR signaling in vertebrate brains (Fig. 7 and Supplementary Data. **9**)  Supplementary Data 9

Genes (130): ENC1, ACTG1, EGFR, RC3H1, GPR37L1, SRGN, CELF5, SLC38A3, MT3, HBP1, AIF1, MICOS13, WDR53, ASRGL1, GNL3, DDIT4, CTSS, APOC2, MAP4K4, RLF, CHCHD10, APOE, PRDM2, FCER1G, PFKP, IER5, HNRNPM, TMSB4X, EWSR1, TAGLN, STRN4, ALDOC, CCNT1, ALDOA, ARL4A, NDRG2, TMEM176A, SPEN, FABP7, HSPA5, RSRP1, NGFR, ATP1A2, ATP1B2, ACTB, TCF4, PNN, BST2, ATF4, MDM2, SLC22A17, MAFG, TSPO, PHF3, LRTM3, FXYD1, BRD1, TYROBP, SLF2, RGS2, TAF1D, GFAP, SLC4A4, C4B, TMEM176B, DBI, HOPX, RNF4, CKB, GPAM, PTN, DCAF17, LRRC75B, S100A6, SLC39A10, ORMDL3, BLCAP, NECTIN1, HNRNPU, THBS1, PLK2, CSF1R, CSPG5, LUC7L, SELENOP, MCM7, C1QA, IER5L, ELF1, TUBB2B, PPP1R15A, PCF11, TRAF3, RAP2B, HNRNPA3, CXCL1, PRDX6, CIRSR, CKAP2, S100A16, IGFBP2, S100A13, GADD45B, INSYN2A, TMTC3, GOLGA4, SPARCL1, ZMAT3, MAFK, HEXB, PPIG, FUBP1, NKTR, APOD, C1QB, SLC1A3, PRNP, IL1B, TAF15, ID3, VCAN, LUZP1, C1QC, ARHGAP35, TAF6, ADD3, PRPF39, CDK13, CD74, ANKRD11
Column: 41536_2023_311_MOESM13_ESM.xlsx-human_ROSMAP_data_comparison-Unnamed_1
Caption: might be regulated by NGFR signaling in vertebrate brains (Fig. 7 and Supplementary Data. **9**)  Supplementary Data 9

Genes (15): GFAP, SELENOP, GNL3, PPIG, RLF, LUC7L, TAF1D, C4B, FUBP1, CKB, S100A6, INSYN2A, WDR53, PFKP, GADD45B
Column: 41536_2023_311_MOESM13_ESM.xlsx-Human-mouse-zebrafish-gene
Caption: might be regulated by NGFR signaling in vertebrate brains (Fig. 7 and Supplementary Data. **9**)  Supplementary Data 9

Genes (35): GFAP, CD68, CD163, BAG3, IDE, LRRK2, TMEM119, GPNMB, PINK1, S100B, MSR1, ITGAX, CD9, ENTPD1, GAPDH, PECAM1, P2RX7, PSEN1, MAP1LC3B, CD40, AIF1, SPP1, APOE, BACE1, CSF1R, TFEB, APP, MAP2, VPS35, PTPRC, ULK1, PLA2G6, ATG5, NRGN, ATG12
Column: 41536_2023_311_MOESM8_ESM.xlsx-Supplementary_Fig_8a-Unnamed_0
Caption: and neurogenesis in both healthy (Fig. 2a–f and Supplementary Figs. 5, 3; Supplementary Data **4**)  Supplementary Data 4

Paper: PMC10333226
